Paper: PMC10784702
Source: Rummagene, which extracts columns of genes from supplementary tables. Genes are given as human symbols even where the study used another organism, and not in the table's order.

Column: mmc2.xlsx-7TF-Description; mmc2.xlsx-7TF_self-Description
Caption: parameters for the trained 4TF_self model, 7TF and 7TF_self model could be found in **Table S1**  Table S1. The parameters for the trained 4TF_self model, 7TF and 7TF_self model, related to Figure 2–5
Genes (8): CREB5 CREB1 ATF7 CREB3 ATF4 TF CREM ATF1

Column: mmc3.xlsx-시트1-Unnamed_0
Caption: PWMs used for ATF/CREB family TFs are in **Table S2**  Table S2. PWMs used for ATF/CREB family TFs, related to the STAR method section “selection of PWMs and their thresholds” and Figure 2–5
Genes (8): ATF1 CREM CREB3 CREB1 ATF4 TBP CREB5 ATF7
